Paper: PMC11524082
Source: Rummagene, which extracts columns of genes from supplementary tables. Genes are given as human symbols even where the study used another organism, and not in the table's order.

Column: 44276_2023_34_MOESM1_ESM.docx-0-Gene
Genes (23): TGFBR2, SMAD2, EGFR, CTNNB1, SMAD4, DOCK2, KRAS, FBXW7, RNF43, NOTCH1, TCF7L2, TP53, ARID1A, RET, NRAS, PTEN, AKT1, ACVR2A, BRAF, PIK3CA, QPCT, APC, ATM
